Paper: PMC10265985 (part 27 of 28)
Gene lists read by software from the paper's tables and supplementary files (Rummagene). Names were converted to human gene symbols, whatever the organism studied; row order is not kept.

Column: pnas.2300052120.sd20.xlsx-ctx_condition_test_branch2-GeneId
Caption: Dataset S20 (XLSX)  Click here for additional data file
Genes (902): SERPINH1, C2CD2, ESAM, SPATA6, CHST11, GALNTL6, PLCB1, CDH6, TENM2, SAMD4A, TRPC3, SLC16A12, SLC38A2, COL6A3, PTPRG, GRIN2A, GLIS3, SORBS2, DGKG, PIEZO2, PLA2R1, AMOTL2, FAM162B, CHRM3, STAT3, PVR, CCN3, LEPR, TNR, LMOD1, SLC6A13, ABHD2, UST, PKDCC, JAK3, THSD4, CSMD1, MAP2, APP, TANK, COL1A2, EBF1, IFITM2, SULF1, PAWR, AOPEP, SERPINA3, GPC3, CSMD3, PPP2R2B, USP53, KHDRBS3, HS6ST3, LAMB1, PTGDR, ASTN2, TNFRSF19, GRM3, IL1RAPL1, PCDH15, GGT5, CASQ2, TRAM2, UACA, FRZB, C1orf21, PTEN, KCND2, PTPRZ1, KCNQ3, PTPRK, DISC1, RBMS1, C1RL, LHFPL3, CLIC2, FOXC1, PLD1, SORCS3, NID1, LAMA2, TNK2, GBE1, SCD5, TBCK, LAMC1, CREM, SLCO1A2, ITGA10, RHOJ, SNCAIP, LRRC4C, DAPK1, FLNA, CCDC148, ARHGAP42, MOV10L1, FLRT2, PCDH9, SLC19A1, LSAMP, SSBP3, CNTNAP5, CACNA2D3, RORA, NKD1, SOX6, GMDS, SLC6A20, CASK, SLC6A1, ADAM32, SNRK, EPHA7, COL13A1, GADL1, ERBIN, NFIA, ADAM12, RGS6, DOCK6, EDA, NUP42, HSPD1, COL9A1, PDZRN3, FBN1, ADAMTS1, PDE4B, CRABP2, KCNIP4, CADM1, FHL5, FGFR1, FGF12, SULF2, APOD, VCAN, NPAS3, FMO2, EYA1, LHFPL2, KIF26B, SH3D19, COL14A1, SLC5A3, STIP1, MOB4, NEBL, KCNIP1, PTPRM, ULK4, TNS2, CYP1B1, PARD3, APBB2, NBEAL1, S1PR3, ALCAM, SLC22A8, TBX15, MYO1B, ABCA9, FBXL7, SEPTIN7, SESTD1, GRIA4, CNN3, TBL1Y, RGS5, PTPRD, CSMD2, DLGAP2, NCAM2, PEAK1, PPFIBP1, FMR1, KCNC2, CYSLTR2, LIMCH1, NRXN3, RANGAP1, PDE3A, MEST, PLCE1, RANBP3L, ARHGAP28, CEBPD, PPP1R9A, SQSTM1, ISM1, NEURL1B, CNTN5, TGM2, MMP16, SPECC1L, CCDC194, SLC4A4, DSP, MCU, HSPB1, DIP2C, MAP3K20, FHIP1A, KAZN, SPSB1, PLEKHA5, DES, ENPP6, DLC1, BMP6, MYOF, CSF1, MET, GRHL1, C10orf90, BMP4, BCL6, BMP5, TAFA2, SVIL, EPN2, CBLB, CPM, ZNF98, SGCZ, TMEM132D, HLF, ALDH1A2, KANSL1L, NTRK2, SLC12A7, RYR3, NXPH1, AGAP1, IL1RAP, HIP1R, LRRTM4, NAV3, RAB3IP, CRIM1, HSPA4L, STK32B, NKAIN3, SMAD6, DCN, TCF7L2, MRPS28, RBM20, ACTA2, C1R, FGD6, BSG, DUSP16, COL15A1, PLCL1, CHL1, NTM, TAFA1, ITSN1, HIF3A, GALNT13, PLPPR5, STK32A, ACTG2, TGFBR2, TBX3, PDZD2, RIMS2, EPHA3, FRMD6, NDST4, XYLT1, COL4A4, CNTN1, PLAAT1, CTTNBP2, COLEC12, SLC30A10, TWIST2, ETS1, EYA2, KTN1, SBSPON, IGFBP4, ARMCX5-GPRASP2, PRKCH, STARD3, ROBO2, PTGDR2, ABCC9, APOLD1, RAPGEF5, TFPI, MYO5A, SLC1A3, FMN2, CDH9, MCAM, ANKRD33B, PRDM6, GJA4, GPBP1, AHSA1, TTC7A, NR2F2, PEAR1, SPARC, SLC7A2, FSTL4, FHIT, KCNT2, GULP1, DOCK5, CCDC68, EFEMP1, NR2F1, CSRP2, KCNJ8, NUDC, LATS2, ASAP1, CFH, PDLIM1, SIPA1L1, HSPA1B, SLC1A2, ANAPC16, FOXQ1, FGF14, MYRIP, CPED1, COL5A1, CHORDC1, ZBTB16, CNTNAP2, COL11A1, TRIM9, MYH11, INPP4B, MACROD2, SLIT3, CDH12, PLEKHH2, DOCK3, DACH1, NRCAM, HIVEP2, ROBO1, SEPTIN11, CDC20B, FBLN5, PARD3B, RAB31, MAML2, AK3, XKR4, PDGFRB, PLEKHG4B, SLC22A3, RGS7, HSPG2, ARID5B, CACNB2, SYNPO2, GRIP1, TXNIP, PLCB4, PID1, GABRE, SNTB1, NET1, LTBP2, SLC26A7, PHACTR2, VIM, MCOLN3, DIXDC1, FKBP5, RELN, BMERB1, ITPRID2, PALD1, RNF152, GRIK1, FRY, SPTLC3, CRISPLD2, RNF220, DAB2, MAP4K3, ALK, NPNT, CPAMD8, DUSP1, C1S, MCTP2, DENND4A, MBOAT1, KIRREL1, CP, PDE7A, ZNF385D, MYL3, PLXDC1, ABHD3, COL12A1, ADCY7, KAT2B, MGAT4C, DBNDD2, LPL, CAPZB, MYRFL, CTNND2, KCNE4, MEF2C, MYL9, TRABD2B, MT-ATP6, STXBP5L, TNS1, IL18, KIAA1217, RBFOX1, CA4, LRRN1, DNAJB6, PODN, SALL4, CSGALNACT1, GJC1, PAG1, ZFHX3, NUCB1, TRIO, PCDH7, PKP4, ARHGAP24, PRELP, CHST15, LRRTM3, ARPP21, LPAR1, DLG2, CWF19L2, DPP10, PFKFB4, PNLDC1, GRK5, ADCY5, KDR, DCDC2, LAMC3, BAG3, NLGN4Y, RFTN1, PDE5A, COL4A3, CSPG4, LRRC7, NCKAP5, ST13, OLIG1, MEGF11, PATJ, PTH1R, TBX2, ADGRV1, COL4A5, MRPS6, CPE, C17orf67, CHIC2, SORCS1, MT-CYB, ADGRD1, TANC2, CDC14B, NCAM1, GALNT18, ATRNL1, CTNNAL1, JAG1, SEPTIN9, DAAM2, NLGN4X, ITGB8, EPS8, ITIH5, ABCA10, TANC1, CELF2, SLC2A13, SCN3A, KALRN, TP63, FRMD4A, EHBP1, GFPT2, C7, LRRC32, TMEM132C, TPM2, BGN, CHSY3, KIRREL3, FBLN1, HSP90AA1, IGSF9B, FSTL1, FRMPD4, PTPRE, ANO3, RND3, SYNJ2, PPM1H, UBE2H, MUSTN1, PKP2, SLC8A1, GRM5, SEMA5A, ARHGEF28, NBL1, COL3A1, ADGRL3, GRM8, ADAMTS12, ZNF83, SLC13A4, DLGAP1, NKAIN2, ARHGAP6, PDE7B, PRKG1, SNTG1, CD177, ABO, ANKRD62, EPHA6, REM1, SYNPR, PRKCA, HUNK, ANKHD1, GNG11, NXN, OSBPL1A, PDGFRA, CLMN, MYT1L, SIX1, ZIC1, TAOK3, NKRF, SLIT2, COL4A1, HIP1, TSPAN5, CD248, MRPL18, RASL12, SPOCK1, STARD8, STAC, PLAC9, CA10, SLC26A2, SLC9B2, LINGO2, WWTR1, USP24, SCN1A, DSCAM, IHO1, SNTG2, MAST4, GRIK2, LPP, IGF2BP2, ARHGAP10, DMD, KCNMB2, FERMT1, NTRK3, SH3BGR, RASSF9, SEZ6L, FRMD5, TRPM3, AHCTF1, TNIK, PRKAG2, CDH10, SLC6A12, EYA4, CLASP2, MBNL2, OPCML, MYT1, PRKD2, HSPA4, DTNA, HERC4, ANPEP, NOSTRIN, PWWP3A, NR4A1, MTUS2, P2RY14, LHFPL6, GPER1, GRM7, DNAJB1, CNN1, ABCB1, ERG, AKAP13, HEY2, KCNMA1, NAV1, FN1, GPM6A, PDE1A, PTGES3, ITGA5, ABCA8, XPO1, ATP10A, STK3, SYNE2, TNXB, DAB1, TMEM163, C11orf96, CHD7, C8orf34, SNED1, RERGL, F13A1, BRINP3, PLPPR1, FAM91A1, DDR2, DCDC2C, PLPP4, SEMA3C, PDE8A, CDH20, MRC2, CGAS, TPM1, ATP1A2, AMOTL1, BNC2, KCNK17, COL4A2, P3H2, LGALS1, MGLL, FOXC2, AEBP1, BCAS1, PCBP3, CCDC50, CADM2, UNC5C, SOX5, TEAD1, CLIC6, VIT, CYTH3, GRID2, HSPB7, OPHN1, SYTL4, RBMS3, IGFBP7, AFAP1L2, SPARCL1, CLU, GPC5, TSHZ1, TBX18, SLC2A12, SHC3, GABRB1, MTSS2, NDRG1, SGK1, ADAMTSL3, CAP2, FSTL5, ANXA2, FNIP1, ITGA1, P4HA1, ARHGAP29, FGF13, FAM20A, LUZP2, CAMK2D, NOVA1, NIBAN1, HSPH1, IFITM3, PRKG2, ADGRF5, BLTP1, DSCAML1, ST3GAL6, LRP1B, HPSE2, HSPE1, CA2, PHLDB2, RIPOR3, CALD1, ECE1, HIGD1B, PLP1, COL6A2, HEYL, NHSL2, CCDC3, PPFIA2, CPXM2, MAMDC2, HSPA6, TJP1, MOBP, NALF1, CALCRL, ZFPM2, RYR2, GHR, SORBS1, KCNK2, AUTS2, TINAGL1, SRPX2, SLC13A3, CRABP1, MYOCD, WDR86, TESC, MDGA2, CEMIP, SGIP1, YAP1, SLC47A1, HSD11B1, ANTXR2, CLDN11, NRG3, SMOC1, HIBCH, RBPMS, ZDHHC14, PDE8B, KCNH8, IL1R1, ELOVL5, PDLIM5, UBE2D3, ROR2, LAMA4, ATP13A3, EVA1A, DNER, CTBP2, MRTFA, ATP10B, COL5A2, CTNNA2, COL1A1, TACC1, SLC35F1, CREB5, SLC12A2, ZEB1, DNM3, TMEM204, DPP6, TLN2, SLC38A11, COBLL1, OLFML2B, PDGFD, NTNG1, ARHGAP26, LRRK2, AKAP12, COL18A1, MAN2A1, TGFBR3, NLGN1, NGF, PALM2AKAP2, JAM3, FLVCR2, ZC3H7B, ANXA1, ZFP36, BCAN, FOXP1, CCSER1, SLC7A11, CACNA1C, GRIA2, GPC6, HES4, PTGDS, TMOD1, FOSL2, ZBTB46, KIF13A, NT5C2, TAGLN, TRAF3IP3, SPATS2L, DOCK4, FRMD3, COBL, ZFAND2A, C1QTNF1, ANK2, SHISA9, LEF1, ABI3BP, GPR158, NRP2, BICC1, YBX3, GPX3, KANK3, BACE2, SIK2, SLC20A2, FKBP4, APOE, CASP4, HMGB1, RAI2, FOXP2, ATP1B3, SYNE1, COXFA4L2, UTRN, EYS, NRXN1, SASH1, LTBP1, ERBB4, SFRP2, REV3L, TWIST1, PLCG2, LZTS1, DCC, AGRN, ANKS1B, DNAJA4, SH3BP5, ADGRB3, SMTN, NOTCH3, SYT1, ITGA8, MIB1, CHRNA5, TOX, LONRF3, EDNRA, FXR1, CACNA1A, SLAIN1, PTPRT, ZDHHC18, KLHL25, ADARB2, FOXD1, SKI, CACNG4, MAFF, HSPA9, NEGR1, EPAS1, PCCA, ABCA6, RETREG1, CAV2, NKD2, GALNT17, ANO6, AFAP1L1, SMOC2, ISYNA1, PTPN13, CAB39L, CARMIL1

Column: pnas.2300052120.sd08.xlsx-Inh-SST-GeneId
Caption: Dataset S08 (XLSX)  Click here for additional data file
Genes (175): LINC02210-CRHR1, SMYD3, POLR2J3, MYO5B, ITPRID2, SLC1A2, GRM1, SNAP91, AOPEP, GABRG3, KHDRBS3, SYNE1, ASB3, FRY, CDH12, GALNT2, SPRED1, CAMK1D, N4BP2, KANSL1, TAC1, PIP5K1B, GHR, TAFA2, SPAG16, TAFA5, KCNAB1, BACH1, L3MBTL4, KCND2, CLMP, ENOX1, PDE1C, TRPC6, EPB41L4A, ITGB5, NLGN1, ARL17B, ANKRD12, AHR, NDST4, TMEM132D, FRMD4B, ASIC2, KHDRBS2, GALNT14, MRTFB, NETO2, VWC2, RAPGEF6, EPHB6, PLCB4, ITGA8, CNTN3, SUMF1, RESF1, COL25A1, ANKRD55, APOE, PARD3, TASOR2, ZNF385B, TMEM14B, STXBP5L, PTPRK, NEGR1, DIAPH2, PDE8B, LUC7L2, SLIT2, HDAC9, PALM2AKAP2, THSD7B, ESRRG, ASTN2, SHC3, FARP1, SPRED2, RIN2, HTR1E, TMEM132C, PRKG1, ANK2, PHYHIPL, CST3, RERG, DYNC2H1, CELF4, AGBL4, RBMS3, CSMD3, SOX5, LDLRAD4, MAML2, DIPK1A, PAM, ZDHHC11B, ENOX2, NPAS3, PHF20L1, ZNF536, EYA4, LRP8, DAB1, CRLF3, GRM7, CUX2, SST, LINGO2, HS6ST3, MCUB, CRPPA, AKAP9, PPP4R4, ADCY8, MRTFA, NKAIN3, SGCD, MRPL41, CDC14B, BMERB1, ZNF124, RELCH, SEPTIN11, BRINP3, CACNA1B, SEPTIN7, DGKG, ALCAM, ZMAT4, LPAR1, SLC9A9, PTPRJ, LRRTM4, DENND2B, SLC24A4, PDE10A, PCDH11X, STARD9, GOLGA8B, PTPRE, CCDC88A, TRHDE, RPL32, GALNTL6, B3GAT2, ITPR1, ETV5, SLC24A2, BCL2, BICC1, SSBP2, ATP1B1, SNTG1, CACNA2D1, ARHGAP18, PLCG2, PTGDS, OCA2, RASGRF2, PARM1, KCNB2, NFIB, WSB1, BPTF, SEMA6D, SPHKAP, HDAC4, ITM2C, KCNIP4, OSBPL3, DOP1A, MMP17, PITPNC1, SPON1

Column: pnas.2300052120.sd08.xlsx-Astro_I-GeneId
Caption: Dataset S08 (XLSX)  Click here for additional data file
Genes (338): FGFR3, PARP9, DAAM2, TOX, ADGRB1, SEMA3E, GASK1A, OLFM1, IFI44L, LTBP1, CLU, HLA-C, AFF3, SAMD4A, LRRC4C, ARHGAP26, LIMCH1, OSMR, RALGDS, WARS1, DPYSL2, PTPN9, SOX9, NAV1, PAMR1, IRS2, SRGAP3, COLEC12, JUNB, MT1X, PLSCR4, TSC22D1, PSMG4, KCND3, IARS1, KLF7, RYR3, SH3RF3, C1RL, GLI3, ZIC1, FGF2, HMGCLL1, XAF1, HIF1A, PTPRD, PHLPP1, ANGPTL4, MAP3K14, FSTL5, MGST1, IL6ST, AGBL4, ST6GALNAC5, SYNE1, OSBPL6, ARHGEF3, PBX1, KLF9, MAOB, HPSE2, FLRT2, PIK3C2A, EAF2, ACSS3, RHOB, PGK1, PPFIA2, PLD5, ELL2, SLC1A2, BARD1, GLIS3, ARHGAP5, RASD1, SLC20A2, CHI3L1, FKBP5, MYO9A, GNAO1, VEGFA, SLC15A2, TNC, SLC39A14, CTNNA2, GPM6A, PRKCQ, B2M, PLCH1, LYN, CAMK4, TANC1, FTH1, MACF1, CSPG5, C1S, PLEKHA6, BCL6, FRMD4A, SLC24A3, AQP4, UNC5D, NDRG2, TAFA1, PDE8B, ANO5, BRINP3, PLEKHA5, DLC1, CKB, PDE3B, GABRA2, MT1M, CPNE8, ERBIN, DPY19L1, DGKZ, BRINP2, SGCZ, PRKG1, C1orf198, ZHX2, STAT3, GAB2, MED12L, FREM2, KCNMB2, PDE7B, FAXDC2, PDE3A, PIP4K2A, ABCD2, GAREM1, IMMP2L, MTSS2, APBA1, ZFP36, IRAG1, CEP85L, SGCD, VAV3, SEPTIN11, CSNK1E, MYO6, BAG3, NAV2, SEL1L3, CPM, PELI2, SLC14A1, NHSL1, OSBPL3, ANKRD28, NCKAP5, CALN1, NEO1, SERPINA3, HIPK3, SFXN5, OAF, FHOD3, PARP14, NTRK3, TMEM184B, LRRTM4, SLC9A9, LUC7L3, NALF1, PPFIA1, SCG3, KCND2, RFX4, ETV5, POU6F2, DNM3, ASPH, TMEM108, TRIO, STAT1, F3, PFKFB3, ADAM12, TAFA5, CHST11, RFTN1, DCHS2, GRIA2, PIP5K1B, TOM1L2, DGKB, JAKMIP1, SEPTIN9, ETV6, BICC1, DPP10, ALDH1L1, TPST1, GRM3, CDH10, TMBIM1, RPS27, HES1, MBOAT2, ZFYVE28, HGF, CLYBL, SORBS1, MAPRE2, TNS3, ARL17B, FUT9, SLC7A2, FAM184A, YBX3, TPCN1, RIMS1, BMP2K, SMAD1, CLIC4, RORB, NKAIN3, GADD45B, OXTR, GNA12, TNFRSF1A, ITPKB, ANGPT1, GNG7, MFGE8, DENND2A, KAZN, LGR6, MPPED2, CMYA5, ZNF98, CHD9, PARD3, ADAMTS17, MMD2, SLC27A1, PLOD2, SOBP, EFNA5, OSBPL11, B4GALT5, WFDC1, DTNA, DPYSL3, RGL1, PHF21B, EPHB1, ACTB, IFITM3, HILPDA, SPOCK1, APOL6, CRISPLD1, NRP1, GRIK4, PTPRG, AFF1, DNAH7, ENTREP1, COL5A3, NPNT, RERG, WDR49, LRIG1, SEPTIN7, RNPC3, CNTNAP3B, WASF3, SLC25A33, MED13L, CNKSR2, NKAIN2, PKIA, ESRRG, RNF19A, EPHA4, AHCYL1, WIF1, GALNT16, ARHGAP24, FADS2, C3orf70, YTHDF1, EYA1, PDE4D, CAMK2G, RHBDL3, DGKG, ABCC9, CACNA2D3, SERGEF, SYBU, STK3, GAN, CD44, TNS1, PLSCR1, BHLHE40, GFAP, ITPKC, HS3ST5, TENM4, KLF12, OTUD7A, DPYSL5, ITGB4, MRTFB, RHOJ, CTXND1, ARHGAP39, SON, PLCE1, CNN3, NTM, COL16A1, IGFBP7, DST, CHRDL1, CDH23, TMTC1, SYTL4, MFHAS1, ATP1B2, LRMDA, PLCG2, CACNA1C, FAM20C, TUBB2B, IFI44, SAT1, NRXN1, GAPDH, PRICKLE2, VCAN

Column: pnas.2300052120.sd08.xlsx-Astro_II-GeneId
Caption: Dataset S08 (XLSX)  Click here for additional data file
Genes (588): MATN2, PPP1R9A, AGTPBP1, MTSS1, TPD52L1, MICALL2, NR4A1, RYR3, RGR, ADAM12, NKAIN3, POC1B, CAMK1D, ARHGAP26, SNX9, MGAT4C, ZNRF3, MED13L, UPP2, DNAH7, GRIA2, TAB2, RASL12, MAP2K6, DPY19L3, EPHA6, ATP9A, NTRK3, COL21A1, FGD4, MCC, TANC1, PALLD, LAMA2, LTBP1, NLGN1, ERBIN, ZBTB7C, TNS3, XKR6, NRXN1, SLC1A2, OLFM2, ALPK1, NAMPT, GRIK4, DCHS2, NDRG2, ITGB8, MAPK4, IFI16, TLE1, AQP1, PDE4D, TMEM132B, ADCY2, DENND4A, SAMD4A, BICC1, GAB2, COLEC12, AIFM3, ADGRV1, STXBP6, AHNAK, NCKAP5, CD99, RGL1, MAP7, ZFHX4, RFTN2, L3MBTL4, DPYD, ADAMTSL3, GALNT15, CTSH, C3, ALCAM, STK32A, PIP4K2A, GFOD1, FAT1, CRISPLD1, MYLK, SLCO3A1, SMC5, TRIO, ADGRL3, ASCC3, BRINP3, MSMO1, CACNA1A, ANO5, PIK3C2A, LSAMP, ARHGEF9, HMGCLL1, ACSS3, BMP2K, SREBF2, TFRC, INTU, LHX2, NR3C2, DPP6, BCAN, MAOB, CKB, DLC1, JUND, CALM2, GNG7, TENM4, CPEB3, BARD1, CSGALNACT2, IGFBP5, SLC6A1, SLC30A10, SLC14A1, ZC3H12C, IGDCC4, CDH10, FRMD4A, TMEM132C, CP, RNF182, TMT1A, LRRC4C, NRCAM, RGS9, PEAK1, FADS1, CTXND1, HIF1A, AHCYL1, PFKFB2, TEX2, ATP11A, SGCZ, SYNE2, AQP4, ANGPT1, IGFBP7, WASF2, IFI44L, DYNC2H1, ZBTB16, SORBS1, RAPGEF3, PDE8B, EVA1C, NHSL1, CTNNA3, DYNC1I1, DNER, DDX3X, GRIP1, GALNT13, SCG3, UNC5D, GNA12, SYNM, NCOA7, F3, TGFB2, SOX5, LRP4, CLIC4, DIAPH3, PDE1C, MYO6, WIF1, PTPRJ, ENTPD1, TLN2, AFF1, ADAMTS17, PLCG2, DCLK1, MAP1B, SLC44A1, PKIA, OSBPL6, RASGEF1B, RFTN1, OSBPL3, SNTA1, PPFIA2, SON, TNC, SHROOM2, AFF3, MSI2, GALNT16, ITPKB, PDE9A, YBX3, ETV6, CCDC85A, PTN, PDGFRB, SPOCK1, RNF19A, TENM2, SUPT3H, TTYH1, ATL2, PLCB4, CSPG5, ST6GALNAC5, OAF, SLC22A15, ARL17B, RFX4, ABCD2, SPRED2, SLC35F1, PHF21B, STXBP5L, ARHGAP39, HVCN1, JUNB, GALNT10, WFDC1, ITPKC, PARP9, CARMIL1, ADGRB1, PGK1, VCAN, APOL6, PSMG4, ST6GAL1, FOXG1, PTTG1IP, IFI44, ZFP36, SMAD1, INSIG1, GABRA2, FREM2, THSD1, PARP8, IFITM3, LRRTM4, NPL, CHST11, MAST4, CTNNA2, ERBB4, GRIN2C, MGST1, KCNN2, IRAG1, DOCK5, RASGRF1, C1RL, AHCYL2, OSMR, LYST, HS6ST3, FOS, PLSCR4, ABCC9, PTPRG, TPT1, MYO9A, PSD2, GPR37L1, FRMD5, TF, PLEKHA7, GNAO1, GABBR1, SORT1, DTNA, COL4A1, RASGEF1A, WARS1, C1R, PAM, DPP10, MASP1, PRKCQ, SLC9A9, DLGAP1, MAP3K14, METTL2B, TSHZ2, GYG2, PPFIA1, CEP85L, DSCAML1, PLCG1, SGCD, VAV3, TIMP3, NAV1, ITGB4, NAV2, HS3ST3A1, HILPDA, EAF2, FAM135A, CPNE8, EMP1, CLYBL, SRGAP3, DNAJC6, FHOD3, SLC39A14, CNTNAP3B, SYBU, JUN, SLC13A5, DPYSL2, STIM2, MOK, CHST6, CNKSR2, GPM6A, ANGPTL4, FAM107A, BCL6, ZHX2, AHI1, SPARCL1, ZNF708, LYN, AZIN1, WDR17, DGKB, PRR16, PHACTR1, RORA, RHBDL3, GLIS3, SLC4A4, CACNA2D3, ASPH, ENTREP2, TPST1, RHOJ, GFAP, ACSS1, TMTC1, POU6F2, SLC13A3, CPE, GRAMD2B, CD44, TNIK, ADGRB3, TMEM184B, ILDR2, ATP2C1, MTHFD1L, ESRRG, CSTPP1, FGFR2, COL4A2, EYA1, CAMK2D, DPY19L1, AGBL4, MMD2, SH3RF1, ABI3BP, DAAM1, PAMR1, FLRT2, SHANK2, ZNF98, MYRIP, CACNB2, CABLES1, HPSE2, CACNA1C, STAT1, CHRDL1, MVB12B, EZR, NPNT, FGFR3, SLC7A2, GPC5, EPHB1, PIP5K1B, FSTL5, STK3, FAM184A, TTN, IARS1, MARCHF3, EHBP1, CYCS, FRMPD3, GRID2, SYTL4, AGFG2, SERPINA3, ANO6, SLC24A4, GADD45A, RASSF4, PTGDS, EGF, TMEM165, FGD6, SESTD1, SLC25A33, FKBP5, LIMK2, EFNA5, TNFRSF1A, SLC15A2, HKDC1, GLI3, CASKIN1, MACF1, PRELID2, RNPC3, CHI3L1, ARHGEF3, DOCK10, TOM1L2, ROR1, CNN3, SDC4, PLD5, FLNA, FRY, CHKA, BRINP1, CD109, GPM6B, SPON1, SEPTIN7, CFI, TERF2IP, PCED1B, MOB3B, SYNPO2, RORB, DPYSL3, HIP1R, ELL2, PFKFB3, PIRT, KCNQ5, NALF1, PID1, RALGDS, MT1X, ACTN1, AP1S2, SHISA6, SFXN5, CD38, HMBOX1, KSR2, PLCE1, SAT1, UTRN, RBPMS, CLIP1, HIPK3, CAMK4, PTCHD1, IDI1, SEMA5A, SLCO1C1, ROBO2, H3-3B, PBX1, ID2, SLC25A48, GLUD1, EFR3B, PPP1R12B, BNC2, COL5A3, PELI2, KIAA0319, ZDHHC14, ARHGAP10, CNTNAP1, KLF7, ZNF608, GAN, IRS2, KANSL1, TMEM108, VWCE, DNM3, SYNE1, MAPRE2, LRMDA, ID1, MRTFB, MKLN1, IQCJ-SCHIP1, LYVE1, ELF2, XAF1, ASAP2, PCDH7, CAMK2G, TSC22D1, KCNJ3, TRIM22, SNAP91, PCLO, CAST, KREMEN1, SHROOM3, ZFP36L1, COL16A1, DGKZ, YARS1, BRINP2, ACADVL, MAN1C1, RETREG1, NTM, TNS1, PLSCR1, HS3ST5, MAP1LC3B2, CYP4F3, PLEKHA5, ZFYVE28, PREX2, ZIC1, SLC24A3, CADPS, ME3, TAOK3, CPAMD8, KCND3, PDE7B, PLPP4, NFASC, EPB41L2, ARHGAP24, PHLPP1, ST8SIA1, WASF3, ASAP3, CDC42EP4, TOP6BL, IMMP2L, SOX2, TANK, ECE1, DGKG, OSBPL11, TAFA1, GRIA1, SEZ6L, FAM20C, TOB1, FGF2, HMGCS1, DST, PLOD2, SOD2, RERG, CPEB1, SEL1L3, KAZN, MAP2, PLEKHA6, LAMA4, CCK, MERTK, ENTREP1, UGCG, ARHGAP5, GRM3, PPP1R3C, WWTR1, MFGE8, MBOAT2, TPCN1, LIMCH1, SLC9B2

Column: pnas.2300052120.sd08.xlsx-OPC-GeneId
Caption: Dataset S08 (XLSX)  Click here for additional data file
Genes (236): COP1, GRIA4, SLC1A3, SEMA6D, ERBIN, TMEM196, MEGF11, SPART, PAK5, TAFA1, IGSF9B, KCNH5, UGDH, DOP1A, MGLL, SGCZ, BCR, MMD2, PARD3B, KLRC3, NCALD, TASOR2, CLU, GPC5, LARGE1, LRRN1, MFAP3L, PTPRO, UBE2W, RABGEF1, KLF12, UNC5D, SGK1, ANKHD1, TENT2, FBLN2, NECTIN3, HIF3A, KCNIP1, PLCG2, SLC4A4, TVP23C, STAT1, BEST3, MTREX, PCLO, TNNI3K, RAPGEF6, EEF2K, PRRX1, CNTN3, STK3, OSBPL6, ASB3, UNC13C, TLL1, FAXDC2, TASOR, PHACTR1, SLAIN1, GPR158, ANKRD30BL, FNIP1, SPATA6, MRPS28, TMEM14B, PACC1, TSPAN7, CPLANE1, NTN1, ALK, RBPJ, POU6F2, ZSWIM6, PRICKLE1, SEPTIN2, ASTN2, APOE, KCNMB2, CYRIB, VPS35L, LIFR, LRMDA, TAFA5, SAMTOR, SGMS1, PLAAT1, RBMS3, ASIC2, CDH19, CERT1, DLGAP1, NSD3, RAB31, TNKS, NELL1, PTPRT, NRCAM, BABAM2, ACTB, MOB3B, PCNX2, GRAMD2B, CRPPA, TMEM132C, ARL4A, MIGA1, CHD2, BICRAL, ADAMTS17, PWWP3A, BCL6, FOXO1, CACNG4, LAMA4, NRXN3, HLA-A, ITM2C, PRH1, STX16, CNTNAP2, B2M, GHR, VCAN, ARHGEF6, TRPM3, NUP42, FMNL3, SEMA3E, FIP1L1, TIAM1, PREX2, SHOC1, PDZD2, AOPEP, CSPG4, MKLN1, PSD3, SHC3, SPOCK1, PTN, BRINP1, KAT2B, TSHZ2, PARP9, CTNNA3, CASK, PRKD1, BMERB1, EDNRB, PCNX1, LUC7L2, ARMH4, GPNMB, TAOK3, SAMHD1, PLPP4, JAK1, SLC35F3, C2orf72, KCNQ3, MTSS2, NEXMIF, MRTFB, MGAT4C, DNAH11, CRISPLD2, GPR75-ASB3, CHRM3, NKAIN3, SFMBT2, SEPTIN7, CCNH, SEL1L3, NSD2, INSYN2A, NSG2, TOGARAM1, DIPK1A, PARD3, DOCK5, LRRC8D, RELCH, SLC60A2, FGF12, SLC16A10, PLEKHH2, MRTFA, FKBP5, ZBTB16, RASSF4, PHACTR3, TUT4, SGK3, TPST1, OPHN1, ZZZ3, SPON1, DGKG, PRKN, CCSER1, GPC6, NCKAP5, ADGRV1, PIP4K2A, SEPTIN8, MT3, PCNX4, GLCCI1, OGA, SLC24A2, TNR, LDLRAD4, CTXND1, CA8, MAP4K4, TAFA2, PIK3R1, PHYHIPL, MROH9, SMOC1, PDE8B, AFDN, LHFPL6, HLA-C, INPP4B, COL5A3, RO60, APCDD1, PARP14, CLSTN2, TMEFF2, ELMO1, RBAK-RBAKDN, PCDH15, IFI44

Column: pnas.2300052120.sd08.xlsx-OL_I-GeneId
Caption: Dataset S08 (XLSX)  Click here for additional data file
Genes (1142): CSGALNACT1, POLR2F, MTMR7, CARMIL1, CPEB1, GLUD1, KCNH1, NFIA, LRP1B, GPC5, PLP1, CCNL1, RNF130, LAMP2, ZNF638, CHADL, CPPED1, CDC42BPB, PTPRK, ADAM10, GPRC5B, HNRNPDL, WDPCP, EZH1, CNTN2, HERC3, PARD3, COL4A5, SEPTIN8, TRPM6, ADAM12, SON, PTPRG, FBN1, MEGF9, RBMS3, TMTC4, STOX2, DOCK9, DOCK10, INSYN2B, ATP10B, SEMA3C, ATP1A2, FMN2, PLEKHA1, TRPM3, PTPRT, TRAPPC10, CHD9, PACS2, PPM1H, GAS7, CPM, TULP4, CEP290, DSCAML1, DOCK4, NOL4, ANLN, ZNF451, ADIPOR2, TAOK1, SPOCK3, TJP1, DNAJC6, SAMD4B, LRRC63, THSD7A, ARHGAP5, BASP1, ZIC1, SPTAN1, P2RX7, DDAH1, KALRN, TMEM132B, BRMS1L, PPP1R12A, NTM, HP1BP3, CSNK1E, GPR37, LMTK1, FUT8, WIPF1, SLC48A1, NALCN, AK5, COL5A3, SLC4A10, LARGE1, JAM3, CWF19L2, EFNA5, CNOT2, SFSWAP, USP32, PPP2R2B, RASGRP3, SRGAP1, TMEM98, NCBP3, FAT3, HS6ST3, LPAR1, FTL, SPARCL1, FGF14, FBXL17, KLHL3, VRK2, NCAM2, XKR4, FBXL5, SHROOM3, ZDHHC9, PDE3A, SLC31A2, GPM6A, TTYH2, QKI, SDK1, TUBB4A, MYO18A, ZNF804A, TUBA1A, TMTC2, EMC10, SLC44A1, LDB3, ZC3H6, ADARB2, ZBTB44, SPECC1, EML6, TMEM108, POGZ, MAGEC3, TARS3, TSPAN15, PPP1R9A, SFMBT2, IKZF2, KCNIP4, SEZ6L, SPOCK1, MGA, FRMD4B, IL1RAPL1, PALM2AKAP2, SPIRE1, PPIG, AHCYL1, CACNA1A, MXI1, SLC25A48, OSBPL1A, CDK18, FAM171B, NAPEPLD, ATRNL1, RNF144A, PLEKHB1, SLAIN1, CNTN1, NFIX, UNC5B, SMURF1, AGBL4, KIAA1217, BICD1, ALCAM, PHLDB1, ABHD17B, STON2, TMEM165, ARHGAP21, LMO3, NHSL1, FNIP2, PIP4K2A, ERCC6L2, CUEDC1, ADCY2, ZEB2, MYO1D, OTUD7A, BTBD3, SPRED1, POLA1, SOX5, SCN1A, NXPH1, PKD2, CEP85, OSBPL9, ZNF644, SOBP, KIRREL3, CDH4, CAMK1D, KIAA1549L, CLIC4, KIAA1755, MTUS2, NLK, GRB10, SEMA4D, LIPA, CDH19, GLTP, CD22, CDH9, ABI2, DUSP16, ATP11B, KCNJ2, PHACTR4, GAB2, AKAP9, PCGF5, ZNF98, CEP85L, ARHGAP23, MLH3, PCDH11Y, RGCC, ITCH, CECR2, AMER2, GOLGB1, CREBRF, SGCZ, PLXDC2, SLCO1C1, GRIP1, ADSS2, NEGR1, PUM3, NRXN1, SLC6A1, CPE, USP48, PDK4, TAF1, EVI2A, SHISA9, ERMP1, RAP1A, MACROD2, MDGA2, TMEM87A, AGAP1, RBBP6, SCD, LITAF, KDM6A, IWS1, PPP2R3A, PCDH15, LRP2, ENOX2, NDFIP2, USP54, PHF3, TAFA1, PRP4K, HPSE2, CREB5, SRPK2, TSPAN7, PXK, CCK, SH3TC2, SAMHD1, NRG3, PTPN13, RORA, SH3GL3, DST, ST6GALNAC5, SCG3, RGS20, PRR18, PPFIBP2, RFC1, MAP4K4, PKP4, NIPAL3, DPP6, TMEFF2, GRAMD1B, GLIS3, FRMD4A, ACYP2, GRIK1, DOCK1, FSTL5, DPYSL5, STMN4, PTK2, ASPH, PIEZO2, ZCCHC24, SLTM, AMPD3, SLK, PRKCQ, TRPC4AP, PLCL1, HYCC1, SECISBP2L, FAM13B, PPP1R14A, GALNT17, ARNT2, PRKG1, CYP27A1, GNAI1, MBNL2, ATP2B2, MSRA, ZNF536, TBC1D12, IQGAP1, BORCS5, BBX, PROX1, BEST1, CLDN11, RHOBTB1, AMOTL2, KCNH8, RDX, RFX3, TENM2, PDE7A, COBL, PCM1, ARHGEF37, CPQ, ZFYVE16, PLAAT3, ECPAS, NIPBL, ZBTB16, CCDC88A, PADI2, UNC80, JAKMIP2, CNTRL, TOB2, CLASP2, ERBB3, HACD2, RAPGEF5, GRIN2B, LSS, LGR5, CACNA2D3, DYNC1I2, MTSS1, CA10, OPCML, OXR1, TPD52, TPPP, ANKRD28, GRIN2A, ABHD6, SLC6A15, GRIK2, GAB1, PRKN, CDC14B, ACSL6, SRRM2, SESTD1, CDK19, PDZRN3, RTTN, SLC38A2, HHIP, SERPINE2, CTNNA3, NLGN4Y, UBE2E2, HIPK2, FAM133B, UVRAG, GPM6B, PPM1B, CTNND2, OPALIN, EFHD1, SLC35D2, BAZ1A, SEMA3B, CCDC122, SH3D19, CSMD1, THRB, CELF4, MMD2, ANO4, FMNL2, DGKB, SCARB2, SHROOM4, PAM, TMEM63A, PAMR1, KCTD3, UBE2R2, GRIA2, SUN2, EVA1C, REV3L, APBB2, SRSF11, PRKX, ZNF462, CRTC3, MTCL2, NFASC, SLC13A3, CLIP4, MVB12B, INSR, NR3C2, BMPR2, REEP3, SYNJ2, ANKRD36, KAT6B, CRYAB, MFSD6, MON2, WNK1, GPR75-ASB3, CALD1, DENND1A, CACNA1D, SYT9, IQCJ-SCHIP1, ITSN1, TCF12, DLGAP1, PIK3R1, PHACTR3, SNX19, HAPLN2, STK3, GREM1, KNOP1, PIK3C2B, AFMID, FOXN2, ROBO2, TRIP11, TSC22D3, GOLGA4, DAPK2, MAML2, EEPD1, ANKIB1, PREX1, AQP4, RIF1, MAN2A1, LRFN5, PTPRN2, BOD1L1, PREX2, ATP13A4, ABCA8, NCOR1, OSBPL6, PON2, GNAQ, ZNF280D, PBX1, MAGI2, FAM184A, LIMCH1, PPP4R2, LANCL1, MAL, PWWP2A, PDE7B, TFEB, KIAA0232, SORBS1, KDM5A, GALNT18, SPEN, PSME4, HBS1L, ARFGEF3, PDE3B, EPHA6, MAP7, BMPR1B, ENOSF1, TMEM178B, TMEM64, USP40, MYT1L, FBXO32, NSMCE2, EMC2, RGS7, ST18, ADAMTSL3, UACA, C10orf90, DCLK2, C9orf85, ACSS2, SPNS2, MOSPD2, ZBTB38, KLHL32, KIAA1328, SETD2, PSEN1, MAP4K5, MBP, CADM1, KCTD7, MTURN, OTUD7B, N4BP2L2, PPP1R12B, AUH, FCHO1, AMBRA1, ENPP2, SSH2, LUC7L3, TNR, FOXP1, EXOC6B, NCKAP5, DNM3, NTRK2, CSMD3, NADSYN1, KIAA0930, MAST4, ARID5B, CABLES1, TF, ANKRD36C, L3MBTL4, BPTF, INTU, DGKG, PTP4A2, TLE4, ARHGAP32, SEMA6A, LRRTM4, NOVA1, ADGRL2, CLU, SLC35F1, KAZN, LGI3, LMF1, MAP2, PTPDC1, SGMS1, ZNF146, PLEKHH1, ZNF706, GNG7, COLGALT2, ANAPC5, NECAB1, PPP2R2A, MEGF10, NOL8, RNF220, CDH12, RETREG1, ST6GALNAC3, WLS, SNCA, SLC24A2, RTKN, NFIC, CELF2, GLI3, EPS15, HSPA2, DTNA, SORT1, MOB3B, CCSAP, TTLL11, CNP, TRIO, LPGAT1, KCNJ3, KTN1, CDK17, GABRA2, STK39, SIK2, TPD52L1, QDPR, ELAPOR2, ITM2B, RASSF4, NEO1, FAM13C, CHST3, KLHL4, MICAL3, ERBIN, FAM124A, DPP10, CACNB2, RASSF2, ITPK1, CLMN, LRIG1, VPS35L, ANKRD18A, U2SURP, GALNTL6, FGF12, KIF26B, AKAP6, CPNE2, STK33, AFDN, PRUNE2, PLLP, WDR20, PRKACB, PPP1R21, ELOVL7, KLF13, CORO1C, ITPR2, PAQR8, CYTH1, ZC3H11A, GOLGA8B, CLDND1, BIN1, GSN, SLC11A2, NCOA1, ACAP2, RCAN2, LRRFIP2, DSCAM, SOX10, PLEKHH2, PITPNC1, MGAT4C, RALGAPA1, KMT2E, ETV5, TRIM9, TESK2, ENOX1, ACTN4, ENPP4, DYSF, RNF150, GRM7, GJA1, LRRC1, NINJ2, SNTG1, STXBP3, BBS9, GABBR2, BNIP3L, BMP2K, ENO4, STMN1, MAP3K5, THOC1, NBEA, SIK3, DLG1, ZKSCAN1, DDX46, FSCN1, RAB30, SEC14L5, LDLRAD4, ZNF704, PARD3B, APOE, GLUL, DIXDC1, KAT2B, LRRC4C, ZNF708, ACSL1, C12orf76, SLC1A2, ERMN, DIP2C, GPBP1, MPHOSPH8, GLDN, SOX6, HECW2, PHIP, TP53TG5, ADGRV1, PTBP2, SRRM1, BCAS3, NCAM1, BOK, ADCY8, HSP90AA1, APLP1, NRDC, ATP2B1, SLC4A4, RAD51B, ZZZ3, PALS1, CNTNAP4, CLK1, SLCO1A2, ANK2, CDK6, TNS1, DPYD, CDC42BPA, SAMD12, ACER3, MSI2, IFI16, NKTR, YWHAQ, ELF1, TNRC6A, NKAIN3, RHOU, MAPK4, ZBED5, MEF2C, ARHGEF26, NAV2, GRM3, BAZ2B, SLCO3A1, PLD1, CYLD, TMEM123, STXBP5, SELENOP, TCP11L2, FAF1, ATM, RUFY2, ABLIM1, KIF6, ERBB4, SLC24A3, MARCHF1, SEPTIN4, SMARCA2, NUCKS1, RTN4, PHLPP1, CA2, PDE1C, TNKS, NELL1, FRYL, FOLH1, HTRA1, CPEB4, LUZP2, PTN, MATN2, STXBP5L, NFIB, MYLIP, FAM222A, TUT4, INF2, CPB1, OSBP2, CCP110, ELMO1, KCND2, FTCDNL1, NT5DC1, KIF13B, MDN1, PIGN, CEP97, ANKRD12, VWA1, DEPTOR, HIP1, SPPL3, SIRT2, PHACTR1, GALNT15, MEIS2, RAPGEF4, CDH18, FA2H, NCOA6, MAPK10, CRYBG3, FAXDC2, GRIA1, NFAT5, SLC38A9, C1orf21, GRID1, ARHGEF7, USP47, SGCD, FAR1, MPDZ, TRPS1, RNF13, MDM4, SNX6, ASTN2, CD55, GABRB3, STRN, SEPTIN7, NTRK3, AGPAT4, DOCK5, KIF5C, ADGRB3, SCN2A, DICER1, ATL1, CNTNAP5, CEP170, DAPK1, SPTLC2, SBF2, FHOD3, INVS, SPON1, DAAM2, PDE10A, FYN, LINGO2, LRRC7, ARPP21, KLF9, VMP1, TBC1D2, AGTPBP1, CNDP1, AP3B1, APC, PRKCA, KIF19, CARNS1, ASIC2, SNX29, CNTN4, KCNMB4, RFX4, ZNF652, PDE4B, C1orf198, UGT8, DENND5A, RFTN2, FUT9, ARID4B, LAMA2, PEX5L, MAPK8IP1, MEIS1, RBL2, MYO1E, LRP1, UNC5C, PLEKHG3, BACE1, MMP16, TSPAN5, FAM114A1, EEIG1, ANK3, PPP1R16B, TMEM132D, NPAS3, ZDHHC11B, DDX17, HSD17B12, SHTN1, CHRM3, ABCA2, MET, TMEM230, NXPE3, AIDA, BCAS1, RIMS2, DIP2B, SLC6A8, PICALM, GIT1, RBFOX2, DNM2, APP, ITSN2, LGI1, CERCAM, SFXN5, PCDH9, FGF1, ELF2, TMEM144, FNBP1, ZEB1, PAK2, PDE1A, ITPRID2, KATNIP, PLPP3, C21orf91, ADCY5, SPP1, NSD3, SNX9, NUMA1, AFF4, KLHL2, STARD9, SLC4A8, PMP22, SVEP1, H2AC6, PTPN11, RBPJ, HCN1, EDIL3, LPP, JUND, ZDHHC20, DPYSL2, NPC1, MAPT, MAG, RAP1GDS1, RYR3, DAAM1, LSAMP, STAT2, RGS6, KMT2A, UBE4B, KCNMA1, RAB40B, KLF12, ATP11A, APOLD1, NEMF, HDAC11, ELL2, CKB, ITGB8, ATP1B2, TACC1, HS3ST5, IGSF11, CEP350, SOX8, DYNLRB1, PDE8A, ARAP2, TXNIP, PTMA, FAM177A1, PAXBP1, CBFB, ADD1, GOLGA7, CHL1, TNIK, RERE, RASGRF2, MAPRE2, RUNX1T1, SORBS2, SVIP, SLC22A15, MTUS1, QTMAN, FANCL, PRKCE, GRAMD2B, SYNPR, ADAMTS18, ATG4C, PIGU, PHC3, NEBL, NRCAM, TTC7A, GNAS, UBE3A, SYNE1, SLC12A2, PER3, RPS6KA5, CLIP2, RYBP, TMC7, FLRT2, ATXN1, CORO2B, SLC5A11, ZNF385D, CYP7B1, SRRM4, FGFR2, ASTN1, TMCC2, NCOA7, SH3BP4, NKAIN2, CNTN5, GREB1L, CCSER1, CPEB2, MYRF, CDK5RAP2, CTNNA2, PRR5L, MTMR2, PTAR1, PCSK6, NALF1, SNX1, RBFOX1, FOXN3, SNX30, HIVEP1, ATG13, MOG, FAM107B, FKBP5, MAP1B, SLC39A11, CHN2, UTY, MYO9B, SLC22A23, PRIMA1, NAV3, KCNC2, SLF2, CXCL14, SCAPER, ATP8A1, B3GAT1, PCDH7, GPR137C, PTPRZ1, FER, TRIM2, ASPA, MYO10, PTPRD, TNRC6C, NDE1, AMD1, SGK1, RPS6KA2, CNTNAP2, CFL2, RANBP3L, THOC2, NDRG1, GRM5, ELAVL3, MYO5A, RICTOR, BCL2L1, SRCIN1, ZNF365, RSRC1, GABRB1, FRMD5, TTLL7, ADGRL3, NEK3, SLC1A3, KCNT2, PCLO, ITGA2, SLC25A13, DIPK2A, ZHX3, OLFM2, PDE4D, YPEL2, DAB1, MED12L, FARP1, PRRC2C, LRRC8B, ZMYND8, DUSP10, DYNC1LI2, OSBPL3, RBM48, ENDOD1, ZC3H13, UNC79, PLCB1, MOBP, NKX6-2, TMCC3, CST3, AHCYL2, PPFIBP1, TECPR2, TAOK3, CACNA2D1, RALGDS, CPOX, AOPEP
